Paper: PMC5905385
Source: Rummagene, which extracts columns of genes from supplementary tables. Genes are given as human symbols even where the study used another organism, and not in the table's order.

Column: js.2017-00020.st1.docx-0-Gene_Name
Caption: all variables. Since the distributions of most variables were significantly different from normal distribution (**Supplemental Fig. S1**)  Click here for additional data file
Genes (45): CYP3A4 CFAP221 DCSTAMP GYS2 MS4A6E DEFB132 ANKRD30B UNC13C MUC16 KRT7 STMN2 TM4SF19 DNAJC5B COL11A1 SLC6A15 FYB2 SCD KCNA5 CHIT1 THBS4 SEL1L2 GOLGA7B ALDOC KRT5 KRT15 SLC27A2 CD52 CSN1S1 ANGPTL8 KLHDC7A TREM2 DCHS2 SAA2 ACP5 CHAC1 CHRNA1 CRTAC1 ATP6V0D2 CCL7 KRT16 HP FADS2 LRRC15 NNAT MOGAT2
